Paper: PMC2631003
Source: Rummagene, which extracts columns of genes from supplementary tables. Genes are given as human symbols even where the study used another organism, and not in the table's order.

Column: 1471-2407-9-20.nxml--Gene
Caption: tumoral samples showed a significant positive correlation with the gene expression of MMP-2 and MMP-1**4**  Correlation between expression of MMPs and their inhibitors in samples of primary breast tumorsMMP-9MMP-14TIMP-1TIMP-2RECK
Genes (7): GAPDH, HPRT1, MMP14, MMP2, MMP9, RECK, TIMP1
